Paper: PMC11305096
Gene lists read by software from the paper's tables and supplementary files (Rummagene). Names were converted to human gene symbols, whatever the organism studied; row order is not kept.

Column: CP-026-D4CP01529K-s001.pdf-0-Unnamed_0; CP-026-D4CP01529K-s001.pdf-1-Gibbs_energy_of_binding_to
Genes (6): BAG6, C6orf47, CLIC1, GPANK1, MSH5, PRB3

Column: CP-026-D4CP01529K-s001.pdf-3-Unnamed_0
Genes (5): BAG6, C6orf47, CLIC1, GPANK1, PRB3
